Paper: PMC12372065
Gene lists read by software from the paper's tables and supplementary files (Rummagene). Names were converted to human gene symbols, whatever the organism studied; row order is not kept.

Column: JOE-25-0032.nxml-Table_1-Unnamed_0
Genes (5): BGLAP GAPDH RUNX2 SPP1 VAMP2
